Paper: PMC5359942
Source: Rummagene, which extracts columns of genes from supplementary tables. Genes are given as human symbols even where the study used another organism, and not in the table's order.

Column: 12888_2017_Article_1267.nxml--ICD-10_code
Caption: We diagnosed the **1**  The ICD-10 classification of mental and behavioral disorders of patients with suicide attempts by jumpingF0F1F2F3F4F5F6F7F8F9
Genes (7): ATP5PF, F2, F3, F5, F7, F8, F9
